Paper: PMC9246387 (part 1 of 2)
Gene lists read by software from the paper's tables and supplementary files (Rummagene). Names were converted to human gene symbols, whatever the organism studied; row order is not kept.

Column: jci-132-151666-s196.xlsx-CRISPR_Screen_Positive_Hits-p-value_0_means_8_21290477293e-07_FDR_0_means_0_000590507853174
Caption: Supplemental table 2
Genes (1374): AARD, AASDHPPT, ABCA5, ABCD1, ABCG5, ACAD10, ACADM, ACAP1, ACKR3, ACOT13, ACOT8, ACOX1, ACOX2, ACTR1B, ACTR5, ACTRT3, ADA, ADAM17, ADGB, ADGRL1, ADH7, ADI1, ADISSP, AFAP1, AFG2B, AGAP1, AGBL1, AGK, AHDC1, AKAP5, AKTIP, ALAS1, AMPD1, AMY1A, AMY1B, AMY1C, AMZ1, ANAPC2, ANKHD1, ANKHD1-EIF4EBP3, ANKRD20A1, ANP32A, ANTKMT, AP2S1, APBB1, APOA5, APOBEC3D, APOBEC4, AQP9, AR, ARAP1, ARGLU1, ARID3C, ARL10, ARMCX1, ARMCX2, ARMCX5, ARMCX5-GPRASP2, ARRB1, ARRB2, ASB11, ASB9, ASGR2, ASPSCR1, ASXL1, ASXL2, ATP1A1, ATP1B3, ATP5F1A, ATP5F1B, ATP5F1C, ATP5F1D, ATP5F1E, ATP5MC1, ATP5ME, ATP5MF, ATP5MF-PTCD1, ATP5PD, ATP5PF, ATP6V1B2, ATP6V1C1, ATP6V1D, ATP6V1E1, ATP6V1E2, ATP8B2, ATP9A, ATXN7L2, ATXN7L3, AURKC, AVP, B3GALT2, B4GALT6, B4GAT1, BAHD1, BANF2, BARX1, BASP1, BBX, BCL11B, BCLAF3, BCORL1, BCR, BFSP1, BICC1, BIRC5, BIRC6, BIVM-ERCC5, BLZF1, BMAL2, BMP4, BMPER, BMS1, BOD1L1, BRD8, BTAF1, BTBD8, BTBD9, BTG3, BTLA, C17orf100, C19orf33, C1GALT1C1, C1orf122, C1orf21, C6orf141, C6orf47, C6orf52, C8orf33, C8orf76, C8orf89, C9orf57, CABP7, CACNA1G, CACNB1, CALR3, CAMK1G, CAMKV, CAMSAP1, CANT1, CANX, CAPS, CARS1, CASP2, CASS4, CATIP, CBFA2T2, CBX8, CCDC138, CCDC142, CCDC39, CCDC71L, CCDC88B, CCL8, CCN5, CCNE2, CCNI, CCNI2, CD22, CD300LD, CD300LG, CD3D, CD3E, CD44, CD46, CD58, CD96, CDAN1, CDC42EP2, CDC5L, CDC7, CDC73, CDCA8, CDK1, CDK12, CDK13, CDK2, CDR2, CDRT15L2, CENPW, CEP295, CEP41, CERS3, CFAP20DC, CFAP57, CFAP96, CHADL, CHAF1B, CHD7, CHMP1B, CHMP3, CIAPIN1, CIB1, CIMIP1, CKAP5, CKLF, CKLF-CMTM1, CKS1B, CLDN22, CLEC2L, CLEC4C, CLEC6A, CLGN, CLIP4, CLPX, CMPK1, CNGA4, CNOT3, CNOT6, CNOT9, CNTLN, COG3, COL21A1, COL4A5, COLEC10, COMMD1, COMMD3, COMMD3-BMI1, COPB1, COPE, COPG1, COPS2, COPS3, COPS5, COPS6, COX10, COX6B1, COX7A2, COX7B, COX7C, COXFA4L3, CPN1, CRABP2, CROT, CSGALNACT1, CT45A1, CT45A3, CT45A5, CT45A6, CT45A7, CT47A1, CT47A10, CT47A11, CT47A12, CT47A2, CT47A3, CT47A4, CT47A5, CT47A6, CT47A7, CT47A8, CT47A9, CT55, CTAG1A, CTAG1B, CTCF, CTPS2, CTSB, CTSD, CTXN3, CUL1, CUL2, CUL4B, CYB561D1, CYP3A7, CYP3A7-CYP3A51P, CYP4Z1, CYRIB, DAP3, DBNL, DCDC2B, DCP1A, DCP1B, DCP2, DCUN1D4, DDAH1, DDB1, DDX10, DDX19B, DDX23, DDX27, DDX49, DDX53, DDX6, DEFB104A, DEFB104B, DEFB106A, DEFB106B, DEFB108B, DHX30, DHX36, DHX9, DMAP1, DNAH11, DNAI2, DNAJB12, DNAJC19, DNAJC24, DNAJC9, DNMT1, DOCK3, DPEP2NB, DPYSL2, DRAP1, DRC8, DSC2, DSCAM, DTL, DTYMK, DUT, DYNLT2B, ECHS1, ECT2, EDA, EDF1, EED, EFCAB9, EID3, EIF2B3, EIF4ENIF1, ELOB, ELOVL7, ELP1, ENOSF1, ENTPD1, ENY2, EP300, EP400, EPHB6, EPS8L1, ERBIN, ERCC5, ERCC6, ERH, ESRP1, ESRP2, EWSR1, EXO1, F11, F8A1, F8A2, F8A3, FAIM2, FAM174B, FAM174C, FAM209B, FAM50A, FASLG, FASTKD2, FBXL5, FBXO9, FBXW8, FERMT1, FGF1, FGF18, FHIP1A, FITM1, FLCN, FLII, FMNL2, FMO5, FOLR1, FOXD4L1, FOXD4L4, FOXD4L5, FOXK2, FOXL1, FOXP1, FRMD4A, FSD1L, FTH1, FUBP3, GABARAP, GABRA3, GABRA4, GABRD, GABRP, GABRR2, GAGE1, GAGE10, GAGE12B, GAGE12C, GAGE12D, GAGE12E, GAGE12F, GAGE12G, GAGE12H, GAGE12J, GAGE13, GAGE2A, GALNT8, GARIN4, GARS1, GAST, GBGT1, GCG, GCLC, GCNT2, GET1, GET1-SH3BGR, GGT7, GID8, GIGYF1, GIGYF2, GIMAP8, GINS1, GJB1, GLG1, GLI3, GLIPR1, GNAL, GNGT2, GNPDA2, GOLGA6A, GOLGA6B, GOLGA6C, GOLGA6D, GOLGA6L10, GOLGA6L4, GOLGA8N, GOLGA8O, GOLGA8Q, GOLM2, GON4L, GPALPP1, GPHRA, GPHRB, GPR62, GPR85, GPRIN3, GPS1, GRB14, GRID1, GRIK3, GRM5, GRTP1, GSE1, GSKIP, GSTZ1, GTSE1, GUCY2C, H2AB1, H2AB2, H2AB3, H2AC13, H2AC14, H2AX, H2BC12, H2BC12L, H2BC15, H2BC4, H2BC7, H3C11, H3C14, H3C15, H3C2, H4C14, H4C15, H6PD, HCFC1, HCN2, HDDC2, HDLBP, HECA, HECTD1, HELT, HEXIM1, HIC2, HIPK3, HIVEP1, HIVEP3, HLA-DRA, HMBS, HMGA1, HMGB1, HMGB2, HMGCS1, HMGN2, HMMR, HNF1B, HNRNPCL1, HNRNPDL, HOXA4, HOXA6, HPSE, HRH4, HS2ST1, HSD17B12, HSD17B4, HSFY1, HSFY2, HSPA9, HTATIP2, HTR3E, HTR4, HTT, HYAL2, ID4, IDO2, IER5, IFNA4, IFNA7, IFNA8, IFT46, IFT57, IFT81, IGFN1, IGSF11, IKZF2, IL18RAP, IL4I1, IL4R, IMMP1L, INCA1, ING1, ING5, INO80B, INO80E, INPP5F, INTS1, INTS10, INTS12, INTS2, INTS5, INTS7, INTS8, IPMK, IPO5, IQCB1, IRF2BP1, ISL1, ISY1, ISY1-RAB43, ITCH, ITGA9, ITGB6, ITIH2, ITSN2, JAKMIP3, JMJD7, JMJD7-PLA2G4B, JOSD1, KAT5, KBTBD8, KCNJ14, KCNN2, KCNN3, KDM5C, KEAP1, KIAA0930, KIF11, KIF18A, KIF23, KL, KLHDC4, KLHL24, KLHL34, KMT2C, KMT5B, KNCN, KNL1, KRT12, KRT18, KRT33B, KRT6B, KRTAP10-4, KRTAP10-6, KYNU, L3MBTL2, L3MBTL3, L3MBTL4, LAMTOR1, LAMTOR2, LAMTOR4, LANCL3, LAPTM4A, LARP7, LARS1, LCAT, LDAF1, LDB1, LDLRAD3, LEFTY1, LENG1, LGALS14, LGALS7, LIG1, LILRB1, LIN28A, LIN52, LIN54, LINGO1, LIX1, LMLN, LMTK2, LOC100288966, LOC102723502, LOC102724250, LOC102724334, LRCH4, LRP2BP, LRP3, LRRC1, LRRC27, LRRC34, LRRC37A, LRRC37A2, LRRC3B, LRRC43, LRRC52, LRRC56, LSR, LSS, LTF, LUC7L3, LYAR, LYN, LYSET, LYZ, LYZL2, LZTS1, MAF1, MAFA, MAGEB1, MAML2, MAN1A1, MAP1B, MAP1LC3A, MAP1LC3C, MAP3K2, MAP3K20, MAP4K4, MAP7D2, MAPK8IP1, MASP1, MBD3L2, MBD3L2B, MBD3L3, MBD5, MCM3AP, MCM7, MCTP1, MCTP2, MDM4, MED12, MED14, MED15, MED19, MED28, MED30, MED6, MEN1, MEPCE, METTL6, MFAP3, MFSD1, MGA, MGAT2, MGAT4C, MGAT5, MGST1, MIA2, MIB2, MICALL1, MIS18BP1, MLEC, MOB2, MOCOS, MORC4, MORF4L1, MOV10L1, MPC1, MPC2, MPHOSPH6, MPI, MRFAP1, MRGBP, MRPL12, MRPL13, MRPL42, MRPS14, MSMO1, MTBP, MTF2, MUC12, MUC13, MVK, MXD1, MYCBPAP, MYH7, MYH9, MYL9, MYOC, NAA16, NAA25, NACA2, NAIF1, NAMPT, NBPF1, NBPF10, NBPF11, NBPF12, NBPF14, NBPF26, NBPF8, NBPF9, NCAPG2, NCF1, NCKIPSD, NCLN, NCOA5, NDOR1, NDUFA1, NDUFA11, NDUFA2, NDUFA6, NDUFAF5, NDUFB7, NDUFS2, NEDD8, NEDD8-MDP1, NEFL, NEURL4, NEUROG1, NFS1, NFX1, NKIRAS2, NLE1, NLRP6, NOC4L, NOL6, NOP14, NOP56, NPB, NPIPA1, NPIPA2, NPIPA3, NPIPA5, NPIPA7, NPIPA8, NPIPA9, NPIPB11, NPIPB12, NPIPB13, NPIPB15, NPIPB2, NPIPB3, NPIPB4, NPIPB5, NPIPB6, NPIPB7, NPIPB8, NPIPB9, NPNT, NSRP1, NTM, NUDT7, OCEL1, OCM2, ODR4, OGFR, OPN4, OR10G2, OR10G4, OR10G7, OR10G8, OR10G9, OR10J1, OR10J5, OR14J1, OR1L4, OR1L6, OR2G2, OR2M5, OR2T29, OR2T33, OR2T5, OR4D11, OR4F6, OR4K15, OR51A2, OR51A4, OR5K3, OR5L1, OR6F1, OR7E24, OR8G5, OR9Q1, ORC1, ORC6, ORMDL3, OSBPL11, OSBPL8, OTUD7B, OXA1L, OXER1, P2RY2, P3R3URF-PIK3R3, PA2G4, PABPC1L2A, PABPC1L2B, PAFAH1B1, PAIP1, PAQR6, PARP14, PCDH7, PCDHGA3, PCGF1, PCGF5, PCID2, PCNT, PCYT2, PDCD10, PDCD11, PDCD7, PDHX, PDZK1, PEAK3, PEBP4, PELP1, PEMT, PEX3, PGA3, PGK2, PGR, PHB2, PHC1, PHF10, PHOX2B, PIGQ, PIK3R3, PIKFYVE, PINLYP, PIP5K1B, PKDCC, PKNOX1, PLA2G4B, PLA2G4F, PLA2G5, PLA2G7, PLAC8L1, PLBD2, PLEKHA8, PLEKHG6, PLEKHH3, PLOD2, PMAIP1, PMF1, PMF1-BGLAP, PNPLA8, PODN, PODXL, POFUT4, POLA2, POLD2, POLD3, POLE2, POLR1E, PORCN, POTEB, POTEB2, POTEB3, POTEC, POTED, POTEI, POTEJ, POU2F2, PPA1, PPAN, PPAN-P2RY11, PPIAL4A, PPIAL4C, PPIAL4D, PPIAL4E, PPIAL4F, PPIAL4G, PPIAL4H, PPIL1, PPIP5K2, PPM1D, PPP1R3C, PPP1R7, PPP2R2A, PPP4C, PPP6R3, PQBP1, PRIM2, PRKAG1, PRKG2, PRKX, PRMT1, PROM1, PRPF19, PRPF4, PRPF40A, PRPF8, PRR12, PRR20A, PRR20B, PRR20C, PRR20D, PRR20E, PRRT2, PRSS48, PSG1, PSG3, PSG8, PSMA1, PSMB1, PSMB2, PSMC1, PSMD12, PSMD14, PSMD4, PSME3IP1, PTDSS2, PTEN, PTGES, PTGES3L-AARSD1, PTPN14, PTPRK, PUF60, PUS10, PWP2, PYHIN1, PYM1, QRICH1, QTRT2, RAB25, RAB28, RAB33B, RAB5B, RAB7A, RACK1, RAD51C, RAD54L2, RAP2A, RASGRP3, RBBP8, RBM10, RBM14-RBM4, RBM18, RBM4, RBM48, RBM8A, RBMY1F, RBMY1J, RBPJL, RBX1, RCCD1, RCHY1, RCOR2, RCSD1, RD3, RFC1, RFC3, RFC4, RFPL3, RFX5, RHNO1, RIOK2, RNF115, RNF13, RNF148, RNF185, RNF8, ROMO1, RORA, RPA1, RPA2, RPA3, RPF2, RPL15, RPL17-C18orf32, RPL22, RPL22L1, RPL28, RPL36A, RPL36A-HNRNPH2, RPP30, RPS10, RPS10-NUDT3, RPS20, RPS27, RPS27A, RPS3, RPSA2, RPTN, RPUSD2, RRM2, RRS1, RSRC1, RTF1, RTN4, RWDD4, SACK1A, SAE1, SART1, SATB2, SCARF1, SCD, SCN4B, SCNN1A, SCNN1B, SCUBE3, SEC14L1, SEC24B, SEC61B, SEC63, SEH1L, SEM1, SEMA3A, SEMA3C, SEMA4G, SERINC3, SERP1, SERPINB13, SERPINB4, SERPINI2, SFMBT1, SFPQ, SFR1, SFRP5, SFSWAP, SFT2D2, SGF29, SGPL1, SH3BP5L, SH3YL1, SHANK2, SHISA7, SIGLEC14, SIGLEC5, SKIL, SKP2, SLC12A2, SLC15A1, SLC25A28, SLC25A29, SLC25A5, SLC2A12, SLC33A1, SLC35A1, SLC35A2, SLC35B3, SLC35E1, SLC35G1, SLC38A11, SLC39A9, SLC4A9, SLC6A8, SLC7A8, SLC8B1, SLCO1B3, SLCO1B3-SLCO1B7, SLCO5A1, SLIT1, SLX1A, SLX1B, SMAD6, SMARCA2, SMARCA5, SMC3, SMCO3, SMG1, SMO, SNAP29, SNAPC4, SNCA, SNRNP25, SNRNP40, SNX11, SOCS4, SOD1, SOX11, SOX4, SOX5, SP100, SPACA9, SPAG1, SPANXA1, SPANXA2, SPANXC, SPANXD, SPART, SPATA31A3, SPDYE1, SPDYE18, SPDYE2, SPDYE21, SPDYE2B, SPDYE5, SPDYE6, SPINK5, SPMAP1, SPRR2D, SQLE, SRCAP, SRGAP2, SRPK2, SRSF10, SRSF3, SS18L2, SSRP1, SSTR5, ST3GAL3, STAC, STATH, STC1, STK10, STK3, STK32B, STMN1, STOML2, STS, STXBP3, SUFU, SUGP1, SULT1A3, SULT1A4, SULT1C2, SUPT16H, SUPT20H, SUPT4H1, SUZ12, SYAP1, SYNPO, TACR1, TACR3, TADA1, TADA2B, TAF5, TAF5L, TAF6L, TAGAP, TANGO6, TAOK2, TATDN1, TBC1D3, TBC1D3B, TBC1D3C, TBC1D3D, TBC1D3E, TBC1D3F, TBC1D3G, TBC1D3H, TBC1D3I, TBC1D3K, TBC1D3L, TBC1D7-LOC100130357, TBCA, TBCB, TBCK, TBX10, TDRD10, TDRD6, TECTA, TERF1, TERF2, TFAP2A, TFAP2B, TFDP1, THAP10, THAP11, THAP9, THUMPD3, TIA1, TIMM17B, TIMM23, TIMP1, TINF2, TIPRL, TLCD3B, TLCD5, TMBIM1, TMC7, TMED2, TMED4, TMED7, TMED7-TICAM2, TMEFF1, TMEM101, TMEM106C, TMEM126A, TMEM127, TMEM147, TMEM167A, TMEM171, TMEM198, TMEM222, TMEM232, TMEM236, TMEM259, TMEM39A, TMEM63A, TMEM68, TMEM69, TMPRSS2, TMPRSS9, TNFAIP1, TNFRSF1A, TNFRSF4, TNFSF9, TNNI2, TNPO3, TNRC6A, TOB2, TOM1L1, TOP2A, TOPBP1, TOR1AIP1, TOR3A, TP53AIP1, TP53INP1, TP73, TPR, TRA2A, TRAPPC11, TRIL, TRIM36, TRIM43, TRIM55, TRIM6, TRIM6-TRIM34, TRIP12, TRPC5OS, TSC1, TSC2, TSG101, TSHB, TSHR, TSR2, TSR3, TTBK2, TTC14, TTC3, TTC32, TUBA1B, TUBB2A, TUBGCP4, TUSC2, TXNRD1, TYW2, UBA1, UBA2, UBA3, UBAP2, UBC, UBE2E3, UBE2H, UBE2I, UBE2L3, UBE2Q1, UFD1, UFM1, UGT2B28, UGT3A2, UHRF1, UHRF2, UMPS, UNC50, UPK3A, UQCRFS1, USO1, USP17L1, USP17L10, USP17L11, USP17L12, USP17L13, USP17L15, USP17L17, USP17L18, USP17L19, USP17L2, USP17L20, USP17L21, USP17L22, USP17L24, USP17L25, USP17L26, USP17L27, USP17L28, USP17L29, USP17L3, USP17L30, USP17L4, USP17L5, USP17L7, USP17L8, USP19, USP7, UTF1, UTP4, VAV3, VCX3A, VCX3B, VCY, VCY1B, VGLL1, VIRMA, VPS13C, VPS16, VPS18, VPS28, VPS33A, VPS37A, VPS41, VPS4B, VWF, WAPL, WBP2NL, WDHD1, WDR11, WDR25, WDR26, WDR36, WDR45B, WDTC1, WIZ, WNT10B, WRNIP1, WTAP, XBP1, XYLT1, YPEL5, ZBTB10, ZBTB2, ZBTB38, ZC3H11B, ZC3H12A, ZC3H13, ZCCHC2, ZDHHC17, ZFAND6, ZHX1, ZHX1-C8orf76, ZMIZ1, ZNF100, ZNF138, ZNF143, ZNF177, ZNF20, ZNF208, ZNF224, ZNF235, ZNF236, ZNF273, ZNF319, ZNF341, ZNF37A, ZNF41, ZNF492, ZNF501, ZNF510, ZNF557, ZNF559-ZNF177, ZNF563, ZNF572, ZNF584, ZNF592, ZNF607, ZNF629, ZNF638, ZNF644, ZNF680, ZNF726, ZNF737, ZNF773, ZNF83, ZNF865, ZNF93, ZNF98, ZNF99, ZRSR2, ZSWIM1

Column: jci-132-151666-s196.xlsx-CRISPR_Screen_Negative_Hits-p-value_0_means_8_21290477293e-07_FDR_0_means_0_00105782213475
Caption: Supplemental table 2
Genes (1252): A4GALT, AACS, AADACL3, ABAT, ABCA4, ABCB4, ABCC6, ABCC8, ABCF1, ABHD3, ABRACL, ABRAXAS1, ACSM1, ACTL6A, ACTR3, ACTRT1, ACVR2A, ADAM11, ADAM12, ADAM32, ADAM33, ADAM9, ADAMTS18, ADAMTS3, ADAMTSL3, ADAT1, ADCY4, ADGRE1, ADGRG1, ADGRG4, ADH1C, ADO, ADRA2C, ADRB1, ADSL, AFP, AIRE, AKNAD1, ALB, ALDH18A1, ALDH8A1, ALG11, ALMS1, ALS2CL, ALYREF, AMPD3, AMZ2, ANAPC15, ANGPTL7, ANKDD1A, ANKDD1B, ANKLE1, ANKLE2, ANKMY1, ANKRD10, ANKRD28, ANKRD53, AP1M1, AP1S2, AP2A2, AP4M1, APEX2, APOBEC2, APOL6, AQP1, AQP2, ARF6, ARFRP1, ARHGDIG, ARMCX5-GPRASP2, ARMH3, ARNT, ARPC2, ARPC4, ARPC4-TTLL3, ARPIN, ARPIN-AP3S2, ASAH2, ASAP2, ASB16, ASCL1, ASMTL, ASPM, ASTE1, ATG5, ATOH1, ATOX1, ATP2A3, ATP2B2, ATP5MF-PTCD1, ATP6V1G1, ATP9B, ATXN2L, B2M, B3GALNT1, B9D2, BAAT, BACH2, BAG4, BAP1, BARHL2, BCL2, BCL2L1, BDP1, BHLHE22, BIN2, BLOC1S3, BLTP2, BOLA2, BOLA2-SMG1P6, BRD2, BRD4, BRDT, BRF1, BRF2, BRK1, BTBD7, BUD31, C11orf58, C11orf96, C17orf107, C1QBP, C1orf56, C3orf52, C5orf24, C6orf15, C7orf57, C8orf76, CALCA, CALR, CAP1, CAPN2, CAPN3, CARD10, CARD6, CARHSP1, CARNS1, CASP4, CATSPERD, CBR1, CCDC122, CCDC144A, CCDC157, CCDC160, CCDC167, CCDC27, CCDC42, CCDC74A, CCDC88B, CCDC88C, CCIN, CCNY, CCR5, CCT2, CD109, CD14, CD300LB, CD36, CD46, CDC16, CDC26, CDC37L1, CDC42SE1, CDH19, CDHR3, CDK10, CDK11B, CDK9, CDKL5, CDKN1B, CEBPE, CEP128, CEP55, CEP68, CFAP161, CFAP418, CFAP69, CFAP97D1, CGB1, CGB2, CGB3, CGB5, CGB7, CGB8, CHAMP1, CHGA, CHGB, CHORDC1, CHST7, CHURC1-FNTB, CIC, CILK1, CIMAP1C, CISD1, CLCC1, CLDN19, CLDN24, CLEC4A, CLEC4F, CLIC5, CLRN1, CLSTN2, CLSTN3, CLU, CMC2, CMPK2, CNNM2, CNOT10, CNOT6, CNR1, CNTROB, COG4, COL10A1, COL4A1, COL6A6, COL8A1, COPG2, COQ10B, COQ5, COX19, CPNE2, CPNE9, CREBZF, CRHR1, CRIP3, CRIPTO, CRISP2, CRLF2, CRTC1, CRYGA, CRYL1, CRYZL1, CSE1L, CSMD2, CSNK1A1, CSNK2A3, CSNK2B, CT45A1, CT45A10, CT45A2, CT45A3, CT45A5, CT45A6, CT45A7, CT45A8, CT45A9, CT47A1, CT47A10, CT47A11, CT47A12, CT47A2, CT47A3, CT47A4, CT47A5, CT47A6, CT47A7, CT47A8, CT47A9, CT47B1, CTSF, CWC22, CWF19L1, CXorf49, CXorf49B, CXorf58, CYB561A3, CYB5R2, CYB5R4, CYBA, CYFIP1, CYGB, CYLC2, CYP1B1, CYP2U1, CYP4F11, CYP4F22, CYP4Z1, DALRD3, DAPK2, DARS1, DAZ1, DAZ2, DAZ3, DAZ4, DBP, DBR1, DCAF13, DCAF7, DCBLD1, DDX21, DDX39A, DDX3X, DDX47, DEPDC1B, DGKB, DHFR, DHX15, DHX57, DHX8, DIDO1, DIPK1A, DISP1, DLGAP1, DLX6, DMAC1, DMAC2, DNAAF5, DNAI3, DNAJC11, DNHD1, DNMT1, DNTTIP2, DOCK1, DOCK11, DOCK2, DOHH, DSN1, DST, DUSP8, DYNC1LI2, DYRK1A, E2F3, EAF2, EBAG9, EBF2, EBNA1BP2, ECD, EEF2, EFNA1, EFNA4, EGLN3, EHBP1, EHBP1L1, EHD1, EIF2S2, EIF3C, EIF3CL, EIF3D, EIF3E, EIF3F, EIF3G, EIF3H, EIF3I, EIF3M, EIF4E, EIF4G1, EIF4G2, EIF4H, EIF5A, ELAC1, ELF2, ELF4, ELOVL1, ELOVL2, ELOVL6, EMC8, EMX2, ENDOD1, ENKUR, ENPP1, ENTPD3, EPB41L1, EPHX1, EPS8, ERC1, ERG28, ERGIC2, ERI2, ERV3-1-ZNF117, ESS2, ETF1, ETHE1, ETV3, EXOC3, EXOC5, EXOSC10, EXOSC4, EXOSC6, EXOSC8, EZR, FABP2, FAM120A, FAM151B, FAM187B, FAM222B, FAM76B, FAM89A, FANCC, FANCG, FBLN2, FBRSL1, FBXL13, FBXO25, FBXO47, FBXW5, FCER2, FCN3, FCRL3, FEM1C, FFAR4, FGFR3, FICD, FIP1L1, FKBP3, FNDC4, FNTB, FOXA1, FOXD4L5, FOXH1, FRA10AC1, FRAT1, FRS3, FXR1, FZR1, GABRB3, GAL, GALNT4, GALR2, GCC1, GCHFR, GEMIN8, GFPT1, GGCX, GGPS1, GH2, GIP, GJA5, GLP1R, GLRB, GLRX2, GMPPB, GNAL, GNAZ, GNG11, GNRH2, GOLGA6L6, GOLM1, GOSR1, GPC5, GPER1, GPN1, GPR107, GPR137, GPR152, GPR17, GPR34, GPR37, GPR37L1, GPR4, GPR85, GPRASP2, GPRC5A, GPS2, GRAMD1A, GRK6, GRM3, GRXCR1, GSG1L, GTF2B, GTF3C1, GUK1, GZF1, H1-1, H2AC21, H2BC3, H3C12, H3C7, H4C2, H4C3, HAAO, HABP2, HAND1, HARBI1, HARS1, HAS2, HAUS3, HBA1, HBA2, HIGD1C, HIKESHI, HLA-DOA, HLA-DPA1, HLF, HLX, HMGCLL1, HNRNPH1, HOOK3, HOXA2, HOXB5, HOXC5, HPS4, HSD3B2, HSFY1, HSFY2, HSPB2, HTR3C, IAPP, ICAM5, ICE2, ICMT, IDH3G, IFI30, IFI44, IFNA1, IFNA13, IFNW1, IHO1, IKZF3, IL10RB, IL23A, IL31, IL38, IL7R, INA, INHBE, INTS3, INVS, IQCF3, IQCJ, IQGAP1, IRAK1, IRF1, IRF2, IRF2BPL, IRGM, ISG15, ISY1, ISY1-RAB43, ITFG2, ITGB7, ITPRIPL2, JMJD7-PLA2G4B, KANSL1, KAT8, KBTBD12, KBTBD2, KCNA2, KCNE2, KCNIP2, KCNJ5, KCNK1, KCTD1, KCTD12, KCTD13, KCTD20, KCTD4, KDM1A, KDM3A, KDM3B, KDM4A, KDSR, KIAA1328, KIAA1614, KIAA1671, KIF1B, KIR2DL1, KLHDC7B, KLHL1, KLRC1, KLRD1, KNSTRN, KRT15, KRT26, KRT75, KRTAP10-12, KRTAP20-2, KRTAP4-11, KTI12, L1CAM, LAG3, LAMA1, LBX1, LGR5, LHFPL7, LIG3, LIMS2, LINC02210-CRHR1, LMAN2L, LMNA, LOC102724594, LPA, LRAT, LRIF1, LRRC14, LRRC25, LRRC47, LRRC63, LRRC8B, LSM2, LTAP1, LY75, LY75-CD302, M6PR, MAGED4, MAGED4B, MAGEE1, MANEA, MAP1LC3B, MAP1S, MAPKAPK5, MARCHF11, MARCKS, MARCKSL1, MBNL3, MBP, MBTD1, MBTPS1, MBTPS2, MCOLN1, MCOLN3, MECOM, MEIS2, MEPE, METTL15, METTL16, METTL23, MIA2, MICALL2, MKI67, MKRN3, MLF1, MMACHC, MMADHC, MMEL1, MMP27, MMP3, MNMIP1, MOB4, MOBP, MON1A, MPPED2, MPRIP, MPZL2, MRGPRD, MRM2, MROH7, MRPS15, MSL2, MSL3, MSMB, MT3, MTG2, MTMR2, MTMR6, MTOR, MUC5B, MXRA5, MXRA7, MYH4, MYH7, MYLK, MYO1E, MYO5C, MZT2A, NAB1, NACA, NANP, NATD1, NAXD, NCAPD3, NCKAP1L, NDUFA7, NEK6, NEUROD1, NFIX, NFKB2, NISCH, NKAP, NKPD1, NKX1-2, NLGN3, NLRP14, NLRP8, NMB, NME1, NME1-NME2, NMNAT1, NOD2, NOP53, NOP58, NOS1AP, NPIPB11, NPW, NQO2, NRG1, NRG2, NRM, NRXN2, NSFL1C, NT5C1B, NT5C1B-RDH14, NTHL1, NTSR2, NUB1, NUCLEOLIN, NUDC, NUDCD3, NUDT3, NUDT9, NUFIP2, NUP133, NUP155, NUP160, NUP205, NUP214, NUP37, NUP42, NUP54, NUP85, NUP88, NUS1, NUTF2, NXPH3, NYAP1, OAS3, OBP2A, OBP2B, OCIAD2, OGT, OLFML2B, OPHN1, OPN1MW, OPN1MW2, OPN1MW3, OR10H2, OR11H1, OR11H12, OR2A12, OR2AG1, OR2K2, OR2S2, OR2T3, OR2T34, OR4F15, OR4K5, OR4X2, OR51A2, OR51A7, OR52N5, OR5B17, OR7D2, OR8B4, OR8D2, OR8J3, OR9G4, OTOF, OTOP3, OTUD4, OTUD6A, OXCT1, P3H2, PACC1, PALM, PANK1, PATL1, PAXX, PBK, PCDHA9, PCDHB13, PCDHB2, PCDHGB5, PCED1A, PDE6D, PDGFRB, PDILT, PDP2, PDPK1, PDRG1, PEX11G, PF4V1, PFN1, PGA3, PGA4, PGA5, PGLYRP2, PHACTR1, PHF3, PHOSPHO2, PI4KB, PIERCE2, PIK3AP1, PIK3CA, PIK3R5, PIP4K2C, PITPNB, PIWIL3, PJVK, PLA2G4B, PLCD3, PLD5, PLEKHA6, PLGLB1, PLGLB2, PLPBP, PLSCR2, PMM1, PNLDC1, POC1B-GALNT4, POGZ, POLG2, POLR1C, POLR3B, POLR3H, PPFIA1, PPIA, PPIAL4A, PPIAL4C, PPIAL4D, PPIAL4E, PPIAL4F, PPIAL4G, PPIAL4H, PPP1CB, PPP1R3G, PPP6C, PRICKLE1, PRKAG2, PRKAR2A, PRKRA, PRMT7, PRND, PROM1, PRP4K, PRPF3, PRPF38B, PRRC1, PRRC2C, PRSS23, PSMB4, PSMB9, PSMD1, PSMD7, PSMG2, PSORS1C2, PTCD1, PTCH2, PTH1R, PTH2, PTK2B, PTMA, PTPRD, PTPRH, PTPRU, PYCARD, QARS1, RAB10, RAB11A, RAB11B, RAB11FIP1, RAB11FIP2, RAB27B, RAB37, RAB4B, RABIF, RABL2A, RABL2B, RAE1, RALA, RALB, RANBP2, RAPGEFL1, RASA4, RASA4B, RASSF5, RBAK, RBM25, RBMX, RBPMS, RCL1, RCN1, RCN3, RDX, REEP2, RELA, REN, REPS1, RFLNA, RFPL4A, RFPL4AL1, RFXAP, RGL3, RGPD5, RGPD6, RGPD8, RGS18, RGS4, RHEB, RHOT1, RIPOR1, RNF113B, RNF145, RNF146, RNF222, RNF40, RNGTT, RP1L1, RPA4, RPE65, RPL13, RPL17, RPL17-C18orf32, RPL31, RPL37, RPL38, RPL7, RPN1, RPS10-NUDT3, RPS21, RPTOR, RRAGD, RSF1, RTKN2, RWDD1, RYR2, S100A1, S100A16, S100A9, S100B, S1PR2, SAA2-SAA4, SAMTOR, SAP25, SAP30BP, SAPCD1, SATB1, SAXO2, SAYSD1, SBK1, SCAI, SCAP, SCAPER, SCGN, SCNM1, SCRG1, SCRN1, SDCCAG8, SDHC, SDR16C5, SEC13, SEC23A, SELENOH, SELENOM, SELENOW, SEM1, SEMA3E, SEMA5A, SENP2, SEPTIN3, SERINC5, SERPINB4, SERTM1, SEZ6L, SGCD, SGTB, SH3BP5, SHCBP1, SHROOM1, SHTN1, SIAE, SIKE1, SKIC3, SLAIN1, SLC17A5, SLC17A8, SLC1A6, SLC22A13, SLC25A51, SLC2A13, SLC30A9, SLC34A1, SLC35B2, SLC35C1, SLC35E4, SLC35G2, SLC39A7, SLC41A3, SLC4A8, SLC52A1, SLC5A8, SLC6A9, SLC7A3, SLC9A8, SLC9C2, SLCO2A1, SLFN12L, SLX9, SMARCA4, SMARCB1, SMC4, SMCO2, SMG5, SMG9, SMIM10, SMIM10L1, SMIM12, SMPD2, SMPX, SNAP23, SNAPC2, SNRPC, SNX10, SNX27, SOST, SOWAHD, SP1, SPACA5, SPACA5B, SPAG7, SPANXA1, SPANXA2, SPANXB1, SPANXC, SPANXD, SPATA31E1, SPINK13, SPMIP6, SPNS2, SPZ1, SRM, SRP19, SRP54, SRP68, SRP72, SRPRA, SSBP4, SSR3, SSX3, SSX7, ST3GAL1, STAMBPL1, STEEP1, STON1, STON1-GTF2A1L, STRN4, STXBP5, SUCNR1, SULT6B1, SYN2, SYNCRIP, SYNPR, SYS1, SYT13, SYT15, SYVN1, TAF15, TAF2, TAPBP, TBC1D3, TBC1D3B, TBC1D3C, TBC1D3D, TBC1D3E, TBC1D3F, TBC1D3G, TBC1D3H, TBC1D3I, TBC1D3K, TBC1D3L, TBCB, TBX6, TCEAL6, TCF24, TCF3, TCOF1, TECRL, TEDDM1, TEK, TEKT3, TESMIN, TEX13B, TEX35, TEX46, TFEB, TGFBRAP1, THBD, THEMIS, TIMM44, TKFC, TLCD4, TLCD4-RWDD3, TLE2, TLE3, TM7SF2, TMCO4, TMEM120A, TMEM125, TMEM164, TMEM186, TMEM202, TMEM207, TMEM215, TMEM233, TMEM245, TMEM273, TMEM31, TMEM41B, TMEM43, TMEM53, TMEM59L, TMEM67, TMEM71, TMEM8B, TMSB10, TNFAIP8L2-SCNM1, TNFRSF10D, TNFSF11, TNFSF4, TNRC6B, TOMM20, TOMM34, TOMM40, TOP1, TP53BP1, TPMT, TPT1, TRAK1, TRAPPC9, TRIM29, TRIM33, TRIM34, TRIM48, TRIM49D1, TRIM49D2, TRIM6-TRIM34, TRMT10A, TSACC, TSHZ3, TSNARE1, TSNAX, TSPAN19, TSPAN6, TTC38, TTC4, TTC5, TTF2, TTN, TTYH3, TUBB6, TVP23B, TVP23C, TVP23C-CDRT4, TXNDC12, U2AF1, UBALD2, UBE2J2, UBE2N, UBFD1, UBLCP1, UBXN4, UCP3, UFM1, UFSP2, ULK4, USP10, USP17L1, USP17L10, USP17L11, USP17L12, USP17L13, USP17L17, USP17L18, USP17L19, USP17L2, USP17L21, USP17L3, USP17L4, USP17L8, USP28, USP48, VAMP4, VARS1, VCX, VCX2, VCX3A, VCX3B, VCY, VCY1B, VMP1, VPS13D, VPS25, VPS4B, VPS8, VRK2, VSTM5, VWA8, WBP11, WDR33, WDR59, WDR72, WFDC6, WHR1, WIPI2, WNK1, WSB1, WSB2, XPA, XPR1, XXYLT1, YBX1, YEATS2, YIPF6, YY1, ZBED5, ZBTB14, ZBTB7A, ZC3H11A, ZC3H12C, ZCRB1, ZCWPW1, ZDHHC5, ZDHHC9, ZFP82, ZFYVE26, ZHX3, ZKSCAN7, ZNF117, ZNF132, ZNF160, ZNF195, ZNF213, ZNF221, ZNF251, ZNF266, ZNF345, ZNF404, ZNF407, ZNF417, ZNF479, ZNF493, ZNF516, ZNF517, ZNF540, ZNF567, ZNF614, ZNF619, ZNF623, ZNF664-RFLNA, ZNF726, ZNF728, ZNF736, ZNF770, ZNF776, ZNF79, ZNF792, ZNF813, ZNF814, ZNG1B, ZNG1E, ZNG1F, ZPR1, ZSWIM3, ZUP1
